Paper: PMC12865455
Source: Rummagene, which extracts columns of genes from supplementary tables. Genes are given as human symbols even where the study used another organism, and not in the table's order.

Column: uxag001.nxml-Table_2-Target
Genes (7): CD14, CD19, CD27, HLA-E, KLRC1, LAMP1, NCAM1
